Paper: PMC5741931
Source: Rummagene, which extracts columns of genes from supplementary tables. Genes are given as human symbols even where the study used another organism, and not in the table's order.

Column: 12974_2017_1034_MOESM1_ESM.docx-1-Target_gene
Genes (5): CCL22 CXCL10 TSPO CD40 MRC1
